Paper: PMC11163967
Source: Rummagene, which extracts columns of genes from supplementary tables. Genes are given as human symbols even where the study used another organism, and not in the table's order.

Column: Table_5.xlsx-three_database_info_sig_junctio-gene
Genes (390): ACAD11, ACADL, ACSL1, ADD3, ADGRB2, ADHFE1, AFF1, AKAP13, ALG9, ANKRD17, ANKRD35, ANKS1A, ARHGAP32, ARHGAP6, ARHGEF10L, ARHGEF3, ARHGEF6, ATAD3B, ATP11C, ATP1A2, ATP8B4, AUH, B3GNT2, B4GALT6, B4GALT7, BCAR3, BCL6, BID, BIN1, BLOC1S1, BMAL2, BNIP2, BRD4, C16orf95, C17orf58, C19orf12, C1GALT1, CA5B, CACNA2D1, CACNB3, CALD1, CAMKK2, CASQ2, CAST, CC2D2A, CCDC57, CCDC9, CCNJ, CCT6B, CD320, CD44, CDKL1, CENATAC, CES2, CFAP68, CFH, CFHR1, CHAC2, CHST11, CHST3, CITED1, CLASP2, CLIP1, CMTM4, CMTM8, CNOT12, COBLL1, CPSF4, CPT1B, CRACR2A, CRAT, CRYBG1, CSAD, CYRIB, CYTH1, CYTH2, DBP, DCAF11, DDB1, DEAF1, DEDD2, DEK, DENND1A, DENND2B, DIP2C, DIXDC1, DPYSL3, DST, DUSP12, EHBP1, ELAC1, EMP2, EMSY, ENPP2, EPB41L3, ERAP1, ERI2, EXOC6B, FAHD2B, FAM13B, FAM156A, FAM156B, FAR2, FBXO31, FBXO46, FBXW8, FCRLB, FGF1, FHL1, FMN2, FMNL2, FMO1, FNDC3B, FOXP1, FPGS, FURIN, FUZ, FXYD1, GALE, GK, GLYCTK, GOLGA2, GOLGA8O, GPC3, GPR146, GSDMB, GYG2, H4C14, HACL2, HDAC8, HEATR1, HERC4, HINFP, HOOK2, HOXB4, HOXB5, HS2ST1, IFITM1, IL13RA2, IMPDH1, ING1, INKA1, INPP4B, INPP5F, INPP5K, IQSEC1, JADE2, KANK1, KAZN, KCNK6, KDM2B, KIAA1217, KIF26B, KLHDC4, LAMC2, LBHD1, LIMCH1, LNX1, LOC128966744, LPIN1, LPXN, LRBA, LRRC28, LRRC8B, LVRN, LYRM4, MADD, MAFF, MAST2, MBD5, MBP, MCC, MGAT1, MICAL3, MID1, MIGA2, MKNK2, MLXIPL, MOK, MPDZ, MSL2, MTA2, MTHFR, MTMR1, MTRF1, MTUS1, MTX3, MUTYH, MXI1, MYLK, MYO6, NAA38, NADSYN1, NAV1, NBPF12, NCALD, NCK1, NCOA4, NDC1, NDUFAF5, NDUFS2, NEDD4, NEK8, NFIX, NKTR, NNT, NPIPB2, NSMCE4A, NUDT16L1, NUDT6, NXT2, OPA1, OXR1, PANK1, PAQR5, PARP3, PC, PCGF5, PCMTD2, PCNX2, PCYT2, PDE7B, PDF, PDZD2, PDZRN3, PECAM1, PEMT, PEX19, PFKM, PGAM5, PGBD2, PGM3, PHC2, PHF13, PHTF1, PI4KA, PIGX, PIP5K1C, PLCD1, PLD1, PMP22, PNKD, PNPLA2, PPARG, PPFIBP2, PPP1R12C, PPP1R3F, PPP3CC, PPP6R2, PRKG1, PRKRIP1, PRR5L, PTPA, PTPN1, QKI, QTMAN, RAB5B, RAI1, RAPGEF2, RASA2, RELCH, RGS3, RTN4, RUFY3, RXYLT1, S100A2, SBF2, SBNO2, SEC31A, SELENOO, SESN1, SH3BGRL2, SH3KBP1, SH3PXD2A, SH3RF3, SHARPIN, SHISA4, SHROOM1, SIAH1, SIRT7, SLC16A7, SLC19A1, SLC1A4, SLC22A23, SLC22A5, SLC25A36, SLC25A37, SLC25A45, SLC26A6, SLC35F2, SLC61A1, SLC6A6, SLC7A8, SLC9A5, SMAD3, SMG6, SMYD3, SNTB2, SPACA9, SPON2, SPTBN1, SSB, SSPN, ST7, STARD3, STAU2, STK3, STK32C, STK36, STON1, STON1-GTF2A1L, SUGCT, SVIL, SYNE3, TACC2, TANC2, TARDBP, TBC1D1, TBL1X, TBX3, TCF12, TEF, THOC5, THRA, THUMPD2, THYN1, TLCD1, TLE5, TMCC1, TMEM164, TMEM182, TMEM44, TNFAIP8, TNMD, TNRC6B, TOB1, TOM1L2, TOMM40L, TP53I13, TRABD, TRAF3IP2, TRAPPC13, TRERF1, TRPC4AP, TSC22D1, TSPAN4, TTC13, TTC28, TTC7B, TTC9C, TTLL5, TWIST2, URB1, USP24, USP25, UTP4, VAMP8, VEPH1, VPS4A, WDR44, WEE1, WNT5A, XKR8, ZBTB38, ZBTB47, ZC3H12C, ZFAND6, ZFAT, ZFHX3, ZFTA, ZFTRAF1, ZMIZ2, ZNF174, ZNF236, ZNF417, ZNF449, ZNF518A, ZNF550, ZNF584, ZNF605, ZNF638, ZNF667, ZNF668, ZNF75A, ZNF77, ZNF782, ZNF783, ZNF813, ZNF821, ZNF845

Column: Table_5.xlsx-three_database_info_sig_junctio-genes_in_cluster
Genes (346): ACAD11, ACSL1, ADD3, ADGRB2, AFF1, AKAP13, AMPD3, ANKRD17, ANKRD35, ANKS1A, ARHGAP32, ARHGAP6, ARHGEF10L, ARHGEF2, ARHGEF3, ARHGEF6, ATAD3B, ATP11C, ATP1A2, ATP8B4, AUH, B4GALT6, B4GALT7, BCAR3, BCL6, BID, BIN1, BMAL2, BNIP2, BRD4, C17orf58, C19orf12, C1GALT1, CACNA2D1, CACNB3, CALD1, CAMKK2, CASQ2, CAST, CC2D2A, CCDC57, CCDC9, CCNJ, CCT6B, CD320, CD44, CDKL1, CENATAC, CES2, CFAP68, CHAC2, CHST11, CHST3, CLASP2, CLIP1, CMTM4, CMTM8, CNOT12, COA1, COBLL1, CPSF4, CRACR2A, CRAT, CRYBG1, CSAD, CYRIB, CYTH1, CYTH2, DBP, DCAF11, DDB1, DEAF1, DEDD2, DEK, DENND1A, DENND2B, DIP2C, DIXDC1, DPYSL3, DST, EHBP1, EMP2, EMSY, ENPP2, EPB41L3, ERAP1, ERI2, EXOC6B, FAHD2B, FAM13B, FAM156A, FAM156B, FAR2, FBXO46, FBXW8, FGF1, FHL1, FMN2, FMNL2, FMO1, FNDC3B, FPGS, FURIN, FUZ, GALE, GK, GLYCTK, GOLGA2, GPC3, GPR146, GSDMB, GYG2, H4C14, HACL2, HEATR1, HERC4, HINFP, HOOK2, HOXB5, IL13RA2, IMPDH1, ING1, INKA1, INPP4B, INPP5F, IQSEC1, JADE2, KANK1, KAZN, KCNK6, KDM2B, KIAA1217, KIF26B, KLHDC4, LAMC2, LIMCH1, LNX1, LPIN1, LPXN, LRBA, LRRC28, LVRN, LYRM4, MADD, MAFF, MAST2, MBD5, MBP, MCC, MGAT1, MID1, MIGA2, MKNK2, MLXIPL, MOGAT1, MOK, MPDZ, MSL2, MTA2, MTHFR, MTMR1, MTRF1, MTUS1, MTX3, MXI1, MYLK, MYO6, NAA38, NADSYN1, NAV1, NBPF12, NCALD, NCK1, NCOA4, NDC1, NDUFAF5, NDUFS2, NEDD4, NFIX, NKTR, NNT, NPIPB2, NSMCE4A, NUDT16L1, NUDT6, NXT2, OPA1, OXR1, PANK1, PAQR5, PARP3, PC, PCGF5, PCMTD2, PCNX2, PDE7B, PDZD2, PDZRN3, PECAM1, PEMT, PFKM, PGBD2, PGM3, PHC2, PHF13, PHTF1, PIGX, PIP5K1C, PLCD1, PLD1, PMP22, PNKD, PNPLA2, PPARG, PPFIBP2, PPP1R12C, PPP1R3F, PPP3CC, PPP6R2, PRKG1, PRR5L, PTPA, PTPN1, QKI, QTMAN, RAB5B, RAI1, RAPGEF2, RASA2, RELCH, RGS3, RTN4, RUFY3, RXYLT1, S100A2, SBF2, SBNO2, SEC31A, SELENOO, SESN1, SH3BGRL2, SH3KBP1, SH3PXD2A, SH3RF3, SHARPIN, SHISA4, SHROOM1, SIAH1, SLC16A7, SLC19A1, SLC1A4, SLC22A23, SLC22A5, SLC25A36, SLC25A37, SLC25A45, SLC26A6, SLC35F2, SLC61A1, SLC6A6, SLC7A8, SLC9A5, SMAD3, SMG6, SMYD3, SPACA9, SPON2, SPTBN1, SSB, SSPN, ST7, STARD3, STAU2, STK3, STK32C, STK36, SUGCT, SVIL, TACC2, TANC2, TBC1D1, TBL1X, TBX3, TCF12, TEF, THOC5, THRA, THUMPD2, THYN1, TLCD1, TLE5, TMCC1, TMEM164, TMEM182, TMEM44, TNFAIP8, TNMD, TNRC18, TNRC6B, TOB1, TOM1L2, TOMM40L, TP53I13, TRABD, TRAF3IP2, TRAPPC13, TRERF1, TRPC4AP, TSC22D1, TSPAN4, TTC13, TTC28, TTC7B, TTC9C, TWIST2, USP24, USP25, UTP4, VAMP8, VEPH1, WDR44, WEE1, WNT5A, XKR8, ZBTB38, ZBTB47, ZC3H12C, ZFAND6, ZFAT, ZFHX3, ZFTA, ZFTRAF1, ZMIZ2, ZNF236, ZNF449, ZNF518A, ZNF550, ZNF584, ZNF638, ZNF667, ZNF668, ZNF75A, ZNF782, ZNF813, ZNF821, ZNF845

Column: Table_6.xlsx-trifid_score_by_intron-gene
Genes (404): ACAD11, ACADL, ACSL1, ADD3, ADGRB2, ADHFE1, AFF1, AKAP13, ALG9, ANKRD17, ANKRD35, ANKS1A, ARHGAP32, ARHGAP6, ARHGEF10L, ARHGEF3, ARHGEF6, ATAD3B, ATP11C, ATP1A2, ATP8B4, AUH, B3GNT2, B4GALT6, B4GALT7, BCAR3, BCL6, BID, BIN1, BLOC1S1, BMAL2, BNIP2, BRD4, C16orf95, C17orf58, C19orf12, C1GALT1, CA5B, CACNA2D1, CACNB3, CALD1, CAMKK2, CASQ2, CAST, CC2D2A, CCDC57, CCDC9, CCNJ, CCT6B, CD320, CD44, CDKL1, CENATAC, CES2, CFAP68, CFH, CFHR1, CHAC2, CHST11, CHST3, CITED1, CLASP2, CLIP1, CMTM4, CMTM8, CNOT12, COA1, COBLL1, COG8, CPSF4, CPT1B, CRACR2A, CRAT, CRYBG1, CSAD, CYRIB, CYTH1, CYTH2, DBP, DCAF11, DDB1, DEAF1, DEDD2, DEK, DENND1A, DENND2B, DIP2C, DIXDC1, DPYSL3, DST, DUSP12, EHBP1, ELAC1, EMP2, EMSY, ENPP2, EPB41L3, ERAP1, ERI2, EXOC6B, FAHD2B, FAM13B, FAM156A, FAM156B, FAR2, FBXO31, FBXO46, FBXW8, FCRLB, FGF1, FHL1, FLVCR2, FMN2, FMNL2, FMO1, FNDC3B, FOXP1, FPGS, FURIN, FUZ, FXYD1, GALE, GK, GLYCTK, GOLGA2, GOLGA8O, GPC3, GPR146, GSDMB, GYG2, H4C14, HACL2, HDAC8, HEATR1, HERC4, HINFP, HOOK2, HOXB3, HOXB4, HOXB5, HS2ST1, IFITM1, IFITM2, IL13RA2, IMPDH1, ING1, INKA1, INPP4B, INPP5F, INPP5K, IQSEC1, JADE2, KANK1, KANSL1L, KAZN, KCNK6, KDM2B, KIAA1217, KIF26B, KLHDC4, LAMC2, LBHD1, LIMCH1, LNX1, LOC128966744, LPIN1, LPXN, LRBA, LRRC28, LRRC8B, LVRN, LYRM4, MADD, MAFF, MAST2, MBD5, MBP, MCC, METTL2B, MGAT1, MICAL3, MID1, MIGA2, MKNK2, MLXIPL, MOK, MPDZ, MSL2, MTA2, MTHFR, MTMR1, MTRF1, MTUS1, MTX3, MUTYH, MXI1, MYLK, MYO1C, MYO6, NAA38, NADSYN1, NAV1, NBPF12, NCALD, NCK1, NCOA4, NDC1, NDUFAF5, NDUFS2, NEDD4, NEK8, NFIX, NKTR, NNT, NPIPB2, NSMCE4A, NUBPL, NUDT16L1, NUDT6, NXT2, OPA1, OXR1, PANK1, PAQR5, PARP3, PC, PCGF5, PCMTD2, PCNX2, PCYT2, PDE7B, PDF, PDZD2, PDZRN3, PECAM1, PEMT, PEX19, PFKM, PGAM5, PGBD2, PGM3, PHC2, PHF13, PHTF1, PI4KA, PIGX, PIP5K1C, PLCD1, PLD1, PMP22, PNKD, PNPLA2, PPARG, PPFIBP2, PPP1R12C, PPP1R3F, PPP3CC, PPP6R2, PRKG1, PRKRIP1, PRR5L, PTPA, PTPN1, QKI, QTMAN, RAB5B, RAI1, RAPGEF2, RASA2, RDH5, RELCH, RGS3, RTN4, RUFY3, RXYLT1, S100A2, SBF2, SBNO2, SEC31A, SELENOO, SESN1, SH3BGRL2, SH3KBP1, SH3PXD2A, SH3RF3, SHARPIN, SHISA4, SHROOM1, SIAH1, SIRT7, SLC16A7, SLC19A1, SLC1A4, SLC22A23, SLC22A5, SLC25A36, SLC25A37, SLC25A45, SLC26A6, SLC35F2, SLC61A1, SLC6A6, SLC7A8, SLC9A5, SMAD3, SMG6, SMYD3, SNTB2, SPACA9, SPON2, SPTBN1, SSB, SSPN, ST7, STARD3, STAU2, STK3, STK32C, STK36, STON1, STON1-GTF2A1L, SUGCT, SVIL, SYNE3, TACC2, TANC2, TARDBP, TBC1D1, TBL1X, TBX3, TCF12, TEF, THOC5, THRA, THUMPD2, THYN1, TLCD1, TLE5, TMCC1, TMEM107, TMEM164, TMEM182, TMEM44, TNFAIP8, TNMD, TNRC18, TNRC6B, TOB1, TOM1L2, TOMM40L, TP53I13, TRABD, TRAF3IP2, TRAPPC13, TRERF1, TRPC4AP, TSC22D1, TSPAN4, TTC13, TTC28, TTC7B, TTC9C, TTLL5, TWIST2, URB1, USP24, USP25, UTP4, VAMP8, VEPH1, VPS4A, WDR27, WDR44, WEE1, WFDC3, WNT5A, XKR8, ZBTB38, ZBTB47, ZC3H12C, ZFAND6, ZFAT, ZFHX3, ZFTA, ZFTRAF1, ZMIZ2, ZNF174, ZNF236, ZNF417, ZNF449, ZNF518A, ZNF550, ZNF584, ZNF605, ZNF638, ZNF667, ZNF668, ZNF75A, ZNF77, ZNF782, ZNF783, ZNF813, ZNF821, ZNF845

Column: Table_6.xlsx-TRIFID_Difference_by_cluster-gene_beige
Genes (329): ACAD11, ACADL, ACSL1, ADD3, ADGRB2, ADHFE1, AKAP13, ANKRD17, ANKRD35, ARHGAP32, ARHGAP6, ARHGEF10L, ARHGEF3, ARHGEF6, ATAD3B, ATP11C, ATP8B4, AUH, B3GNT2, B4GALT6, B4GALT7, BCAR3, BCL6, BID, BNIP2, BRD4, C16orf95, C17orf58, C19orf12, C1GALT1, CA5B, CACNA2D1, CACNB3, CALD1, CAMKK2, CAST, CCDC9, CCNJ, CCT6B, CD320, CD44, CDKL1, CENATAC, CES2, CFAP68, CFH, CHST3, CITED1, CLIP1, CMTM8, CNOT12, COBLL1, CPSF4, CRACR2A, CRAT, CRYBG1, CSAD, CYRIB, CYTH1, CYTH2, DBP, DCAF11, DDB1, DEAF1, DEDD2, DEK, DENND1A, DIXDC1, DPYSL3, DST, EHBP1, ELAC1, EMP2, EMSY, ENPP2, EPB41L3, ERAP1, ERI2, EXOC6B, FAHD2B, FAM13B, FAM156A, FAM156B, FAR2, FBXO46, FBXW8, FCRLB, FGF1, FHL1, FLVCR2, FMN2, FMO1, FNDC3B, FPGS, FURIN, FUZ, FXYD1, GALE, GK, GLYCTK, GOLGA2, GPR146, GYG2, H4C14, HACL2, HERC4, HINFP, HOOK2, HOXB4, HOXB5, IFITM2, IL13RA2, IMPDH1, ING1, INKA1, INPP4B, INPP5F, JADE2, KANK1, KCNK6, KDM2B, KIAA1217, KLHDC4, LBHD1, LIMCH1, LNX1, LPIN1, LPXN, LRRC28, LRRC8B, LVRN, LYRM4, MADD, MAFF, MAST2, MBD5, MBP, MCC, MGAT1, MICAL3, MID1, MIGA2, MKNK2, MLXIPL, MOK, MPDZ, MTA2, MTHFR, MTMR1, MTRF1, MTUS1, MTX3, MUTYH, MXI1, MYLK, MYO1C, MYO6, NAA38, NADSYN1, NAV1, NBPF12, NCALD, NCK1, NCOA4, NDUFAF5, NEDD4, NEK8, NFIX, NKTR, NNT, NPIPB2, NSMCE4A, NUBPL, NUDT16L1, NUDT6, NXT2, OPA1, OXR1, PAQR5, PARP3, PC, PCGF5, PCMTD2, PCYT2, PDE7B, PDF, PDZD2, PDZRN3, PECAM1, PEMT, PEX19, PFKM, PGBD2, PGM3, PHC2, PHTF1, PIGX, PIP5K1C, PLCD1, PLD1, PMP22, PNKD, PNPLA2, PPARG, PPFIBP2, PPP1R12C, PPP1R3F, PPP3CC, PPP6R2, PRKRIP1, PRR5L, PTPA, QKI, QTMAN, RAB5B, RAPGEF2, RASA2, RDH5, RELCH, RGS3, RTN4, RUFY3, RXYLT1, S100A2, SBF2, SBNO2, SEC31A, SELENOO, SESN1, SH3BGRL2, SH3KBP1, SH3PXD2A, SHARPIN, SHISA4, SHROOM1, SIAH1, SLC16A7, SLC19A1, SLC1A4, SLC22A23, SLC22A5, SLC25A36, SLC25A37, SLC25A45, SLC26A6, SLC35F2, SLC61A1, SLC6A6, SLC7A8, SLC9A5, SMAD3, SMG6, SMYD3, SPACA9, SPON2, SPTBN1, SSPN, ST7, STARD3, STAU2, STK3, STK32C, STK36, STON1-GTF2A1L, SUGCT, SVIL, TACC2, TANC2, TBC1D1, TBL1X, TBX3, TCF12, THOC5, THRA, THUMPD2, THYN1, TLCD1, TLE5, TMCC1, TMEM164, TMEM182, TMEM44, TNFAIP8, TNRC6B, TOB1, TOM1L2, TOMM40L, TP53I13, TRABD, TRAF3IP2, TRAPPC13, TSC22D1, TSPAN4, TTC28, TTC7B, TTC9C, USP25, UTP4, VAMP8, VEPH1, VPS4A, WEE1, WFDC3, WNT5A, XKR8, ZBTB38, ZBTB47, ZC3H12C, ZFAND6, ZFHX3, ZFTA, ZFTRAF1, ZMIZ2, ZNF174, ZNF236, ZNF449, ZNF518A, ZNF550, ZNF584, ZNF605, ZNF638, ZNF667, ZNF668, ZNF75A, ZNF77, ZNF782, ZNF783, ZNF821, ZNF845

Column: Table_6.xlsx-TRIFID_Difference_by_cluster-gene_white
Genes (359): ACAD11, ACSL1, ADD3, ADGRB2, AFF1, AKAP13, ANKRD17, ANKRD35, ANKS1A, ARHGAP32, ARHGAP6, ARHGEF10L, ARHGEF3, ARHGEF6, ATAD3B, ATP11C, ATP1A2, ATP8B4, AUH, B3GNT2, B4GALT6, BCAR3, BCL6, BID, BIN1, BLOC1S1, BMAL2, BNIP2, BRD4, C17orf58, C19orf12, C1GALT1, CACNA2D1, CACNB3, CALD1, CAMKK2, CASQ2, CAST, CC2D2A, CCDC57, CCDC9, CCNJ, CCT6B, CD320, CD44, CENATAC, CES2, CFAP68, CFHR1, CHAC2, CHST11, CHST3, CLASP2, CLIP1, CMTM4, CMTM8, CNOT12, COA1, COBLL1, COG8, CPSF4, CPT1B, CRACR2A, CRAT, CRYBG1, CSAD, CYRIB, CYTH1, CYTH2, DBP, DCAF11, DDB1, DEAF1, DEDD2, DEK, DENND1A, DENND2B, DIP2C, DIXDC1, DPYSL3, DST, DUSP12, EHBP1, EMP2, EMSY, ENPP2, EPB41L3, ERAP1, ERI2, EXOC6B, FAHD2B, FAM13B, FAM156A, FAM156B, FAR2, FBXO31, FBXO46, FBXW8, FGF1, FHL1, FMN2, FMNL2, FMO1, FNDC3B, FOXP1, FPGS, FURIN, FUZ, GALE, GK, GLYCTK, GOLGA2, GOLGA8O, GPC3, GPR146, GSDMB, GYG2, H4C14, HACL2, HDAC8, HEATR1, HERC4, HINFP, HOOK2, HOXB3, HS2ST1, IFITM1, IMPDH1, ING1, INKA1, INPP4B, INPP5F, INPP5K, JADE2, KANK1, KANSL1L, KAZN, KCNK6, KDM2B, KIAA1217, KIF26B, KLHDC4, LAMC2, LIMCH1, LPIN1, LPXN, LRBA, LRRC28, LVRN, LYRM4, MADD, MAFF, MAST2, MBD5, MCC, METTL2B, MGAT1, MID1, MIGA2, MKNK2, MLXIPL, MOK, MPDZ, MSL2, MTA2, MTHFR, MTMR1, MTRF1, MTUS1, MTX3, MUTYH, MXI1, MYLK, MYO6, NADSYN1, NAV1, NBPF12, NCALD, NCK1, NCOA4, NDC1, NDUFAF5, NEDD4, NEK8, NFIX, NKTR, NNT, NPIPB2, NSMCE4A, NUDT16L1, NUDT6, NXT2, OPA1, OXR1, PANK1, PAQR5, PARP3, PC, PCGF5, PCMTD2, PCNX2, PDE7B, PDZD2, PDZRN3, PEMT, PFKM, PGAM5, PGBD2, PGM3, PHC2, PHF13, PHTF1, PI4KA, PIGX, PIP5K1C, PLCD1, PLD1, PMP22, PNKD, PPARG, PPFIBP2, PPP1R12C, PPP1R3F, PPP3CC, PPP6R2, PRKG1, PRKRIP1, PRR5L, PTPA, PTPN1, QKI, QTMAN, RAB5B, RAI1, RAPGEF2, RASA2, RELCH, RGS3, RTN4, RUFY3, RXYLT1, S100A2, SBF2, SBNO2, SEC31A, SESN1, SH3BGRL2, SH3KBP1, SH3PXD2A, SH3RF3, SHARPIN, SHISA4, SHROOM1, SIAH1, SIRT7, SLC16A7, SLC19A1, SLC1A4, SLC22A23, SLC22A5, SLC25A36, SLC25A37, SLC25A45, SLC26A6, SLC35F2, SLC61A1, SLC6A6, SLC7A8, SLC9A5, SMAD3, SMG6, SMYD3, SNTB2, SPACA9, SPON2, SPTBN1, SSB, SSPN, ST7, STARD3, STAU2, STK32C, STK36, STON1, SVIL, SYNE3, TACC2, TANC2, TARDBP, TBC1D1, TBL1X, TBX3, TCF12, TEF, THOC5, THRA, THUMPD2, THYN1, TLCD1, TLE5, TMCC1, TMEM107, TMEM182, TMEM44, TNFAIP8, TNMD, TNRC18, TNRC6B, TOB1, TOM1L2, TOMM40L, TP53I13, TRABD, TRAF3IP2, TRAPPC13, TRERF1, TRPC4AP, TSC22D1, TSPAN4, TTC13, TTC28, TTC7B, TTC9C, TTLL5, TWIST2, URB1, USP24, USP25, UTP4, VAMP8, VEPH1, WDR27, WDR44, WEE1, WNT5A, XKR8, ZBTB38, ZBTB47, ZFAND6, ZFAT, ZFHX3, ZFTA, ZFTRAF1, ZMIZ2, ZNF174, ZNF236, ZNF417, ZNF518A, ZNF550, ZNF584, ZNF638, ZNF667, ZNF668, ZNF75A, ZNF782, ZNF783, ZNF813, ZNF821, ZNF845

Column: Table_6.xlsx-TRIFID_Difference_by_cluster-gene_to_plot
Genes (374): ACAD11, ACADL, ACSL1, ADD3, ADGRB2, ADHFE1, AFF1, AKAP13, ANKRD17, ANKRD35, ANKS1A, ARHGAP32, ARHGAP6, ARHGEF10L, ARHGEF3, ARHGEF6, ATAD3B, ATP11C, ATP1A2, ATP8B4, AUH, B3GNT2, B4GALT6, B4GALT7, BCAR3, BCL6, BID, BIN1, BMAL2, BNIP2, BRD4, C17orf58, C19orf12, C1GALT1, CA5B, CACNA2D1, CACNB3, CALD1, CAMKK2, CASQ2, CAST, CC2D2A, CCDC57, CCDC9, CCNJ, CCT6B, CD320, CD44, CDKL1, CENATAC, CES2, CFAP68, CFHR1, CHAC2, CHST11, CHST3, CITED1, CLASP2, CLIP1, CMTM4, CMTM8, CNOT12, COA1, COBLL1, CPSF4, CRACR2A, CRAT, CRYBG1, CSAD, CYRIB, CYTH1, CYTH2, DBP, DCAF11, DDB1, DEAF1, DEDD2, DEK, DENND1A, DENND2B, DIP2C, DIXDC1, DPYSL3, DST, DUSP12, EHBP1, EMP2, EMSY, ENPP2, EPB41L3, ERAP1, ERI2, EXOC6B, FAHD2B, FAM13B, FAM156A, FAM156B, FAR2, FBXO31, FBXO46, FBXW8, FGF1, FHL1, FMN2, FMNL2, FMO1, FNDC3B, FOXP1, FPGS, FURIN, FUZ, GALE, GK, GLYCTK, GOLGA2, GOLGA8O, GPC3, GPR146, GSDMB, GYG2, H4C14, HACL2, HEATR1, HERC4, HINFP, HOOK2, HOXB4, HOXB5, HS2ST1, IFITM1, IL13RA2, IMPDH1, ING1, INKA1, INPP4B, INPP5F, JADE2, KANK1, KAZN, KCNK6, KDM2B, KIAA1217, KIF26B, KLHDC4, LAMC2, LIMCH1, LNX1, LPIN1, LPXN, LRBA, LRRC28, LRRC8B, LVRN, LYRM4, MADD, MAFF, MAST2, MBD5, MCC, MGAT1, MID1, MIGA2, MKNK2, MLXIPL, MOK, MPDZ, MSL2, MTA2, MTHFR, MTMR1, MTRF1, MTUS1, MTX3, MUTYH, MXI1, MYLK, MYO1C, MYO6, NAA38, NADSYN1, NAV1, NBPF12, NCALD, NCK1, NCOA4, NDC1, NDUFAF5, NEDD4, NEK8, NFIX, NKTR, NNT, NPIPB2, NSMCE4A, NUBPL, NUDT16L1, NUDT6, NXT2, OPA1, OXR1, PANK1, PAQR5, PARP3, PC, PCGF5, PCMTD2, PCNX2, PDE7B, PDF, PDZD2, PDZRN3, PECAM1, PEMT, PFKM, PGAM5, PGBD2, PGM3, PHC2, PHF13, PHTF1, PI4KA, PIGX, PIP5K1C, PLCD1, PLD1, PMP22, PNKD, PNPLA2, PPARG, PPFIBP2, PPP1R12C, PPP1R3F, PPP3CC, PPP6R2, PRKG1, PRKRIP1, PRR5L, PTPA, PTPN1, QKI, QTMAN, RAB5B, RAI1, RAPGEF2, RASA2, RDH5, RELCH, RGS3, RTN4, RUFY3, RXYLT1, S100A2, SBF2, SBNO2, SEC31A, SELENOO, SESN1, SH3BGRL2, SH3KBP1, SH3PXD2A, SH3RF3, SHARPIN, SHISA4, SHROOM1, SIAH1, SIRT7, SLC16A7, SLC19A1, SLC1A4, SLC22A23, SLC22A5, SLC25A36, SLC25A37, SLC25A45, SLC26A6, SLC35F2, SLC61A1, SLC6A6, SLC7A8, SLC9A5, SMAD3, SMG6, SMYD3, SPACA9, SPON2, SPTBN1, SSB, SSPN, ST7, STARD3, STAU2, STK3, STK32C, STK36, STON1, SUGCT, SVIL, SYNE3, TACC2, TANC2, TBC1D1, TBL1X, TBX3, TCF12, TEF, THOC5, THRA, THUMPD2, THYN1, TLCD1, TLE5, TMCC1, TMEM164, TMEM182, TMEM44, TNFAIP8, TNMD, TNRC18, TNRC6B, TOB1, TOM1L2, TOMM40L, TP53I13, TRABD, TRAF3IP2, TRAPPC13, TRERF1, TRPC4AP, TSC22D1, TSPAN4, TTC13, TTC28, TTC7B, TTC9C, TTLL5, TWIST2, URB1, USP24, USP25, UTP4, VAMP8, VEPH1, VPS4A, WDR27, WDR44, WEE1, WNT5A, XKR8, ZBTB38, ZBTB47, ZC3H12C, ZFAND6, ZFAT, ZFHX3, ZFTA, ZFTRAF1, ZMIZ2, ZNF174, ZNF236, ZNF449, ZNF518A, ZNF550, ZNF584, ZNF605, ZNF638, ZNF667, ZNF668, ZNF75A, ZNF77, ZNF782, ZNF783, ZNF813, ZNF821, ZNF845
